Paper: PMC11845269
Gene lists read by software from the paper's tables and supplementary files (Rummagene). Names were converted to human gene symbols, whatever the organism studied; row order is not kept.

Column: 3547543.f2.docx-0-Gene
Genes (7): APCS, CCT5, FTCD, GAPDH, LGALS3, LTAP1, TALDO1
